Source: Rummagene, which extracts columns of genes from supplementary tables. Genes are given as human symbols even where the study used another organism, and not in the table's order.

Genes (15): TPD52L1, SPON1, CHRDL1, ATP10A, MXRA5, OMD, TCF24, GYG2, GALNT18, PLEK, SUSD2, ALX4, FNDC1, CTHRC1, ENTPD3
Column: NIHMS1983597-supplement-Supplement_1.docx-2-Supplementary_Table_3_Differentially_Expressed_Genes_Upregulated_in_HCQ_Resistant_OSA_Cell_Lines_as_Compared_to_Sensitive_OSA_Cell_Lines

Genes (32): HGF, ZDHHC23, COL22A1, SMOX, HOOK2, CD40, SPINK5, ADAMTS4, S100A2, SERPINB5, SCNN1A, KIF5C, TFPI, CYP2S1, UBASH3B, OAS2, IFIT3, LAMC2, WDFY4, PTGS2, IFIT2, CPNE2, ADAM23, MMP9, NRCAM, SLPI, BST2, IGSF9B, LRRC4C, PLAU, HELZ2, RBFOX1
Column: NIHMS1983597-supplement-Supplement_1.docx-3-Gene_name; NIHMS1983597-supplement-Supplement_1.docx-3-Log2_fold_change

Paper: PMC11470750
